Paper: PMC6383185 (part 2 of 3)
Source: Rummagene, which extracts columns of genes from supplementary tables. Genes are given as human symbols even where the study used another organism, and not in the table's order.

Column: mmc7.xlsx-chr7_FPKM-Gene_Name
Caption: Supplementary Table. S1
Genes (521): AASS ABCA13 ABCB1 ABCB4 ABCB5 ABCB8 ABCF2 ABHD11 ACHE ACTB ACTL6B ACTR3B ACTR3C ADAM22 ADAP1 ADCY1 AEBP1 AGFG2 AGK AGMO AGR2 AGR3 AHCYL2 AHR AIMP2 AKAP9 AKR1B1 AKR1B10 AKR1B15 AKR1D1 ALKBH4 AMPH ANKIB1 ANLN AOC1 AP4M1 AP5Z1 AQP1 ARF5 ARHGEF5 ARPC1A ARPC1B ASB4 ASIC3 ASL ASNS ASZ1 ATP5MF ATP6V0A4 ATP6V0E2 ATP6V1F AUTS2 AZGP1 BAIAP2L1 BAZ1B BBS9 BCL7B BET1 BLVRA BPGM BRAF BRAT1 BUD23 BUD31 C1GALT1 CACNA2D1 CALCR CALD1 CALU CAMK2B CARD11 CASP2 CASTOR2 CAV1 CAV2 CBLL1 CBX3 CCL24 CCL26 CCM2 CCT6A CD36 CDCA7L CDK13 CDK14 CDK5 CDK6 CEP41 CFTR CHCHD2 CHCHD3 CHN2 CHPF2 CHRM2 CHST12 CLCN1 CLDN12 CLDN15 CLDN3 CLDN4 CLEC5A CNOT4 CNTNAP2 COA1 COBL COG5 COL1A2 COPS6 COXFA4 CPA2 CPA4 CPSF4 CPVL CRCP CREB3L2 CREB5 CRHR2 CROT CUL1 CUX1 CYCS CYP2W1 CYP3A4 CYP3A5 CYP3A7 CYP51A1 CYREN CYTH3 DAGLB DBF4 DBNL DDC DDX56 DENND2A DGKB DGKI DLD DLX5 DMTF1 DNAJB6 DNAJB9 DNAJC2 DOCK4 DPP6 DPY19L1 DYNC1I1 EGFR EIF3B EIF4H ELFN1 ELMO1 ELN EPHA1 EPHB4 EPHB6 ERV3-1 ETV1 EXOC4 EZH2 FAM20C FAM3C FASTKD4 FBXO24 FIGNL1 FIS1 FKBP14 FKBP6 FKBP9 FLNC FOXP2 FSCN1 FSCN3 FZD1 FZD9 GAL3ST4 GALNT11 GCK GET4 GGCT GHRHR GLI3 GNA12 GNAI1 GNAT3 GNB2 GNG11 GNGT1 GPER1 GPNMB GPR37 GPR85 GRB10 GRM3 GRM8 GSAP GSTK1 GTF2I GTF2IRD1 GTF2IRD2B GUSB H2AZ2 HDAC9 HECW1 HEPACAM2 HGF HIBADH HILPDA HIP1 HIPK2 HNRNPA2B1 HOXA10 HOXA13 HOXA3 HOXA5 HOXA7 HOXA9 HSPB1 HTR5A HUS1 HYCC1 IGF2BP3 IGFBP1 IGFBP3 IKZF1 IL6 IMMP2L IMPDH1 ING3 INHBA INMT INSIG1 ITGB8 JAZF1 KCND2 KCNH2 KDELR2 KEL KLHL7 KMT2E KPNA7 KRABD3 KRIT1 LAMB1 LAMTOR4 LANCL2 LAT2 LEP LFNG LIMK1 LMOD2 LMTK2 LRRC4 LRWD1 LSM5 LUC7L2 MAD1L1 MAFK MAGI2 MALSU1 MCM7 MDFIC MDH2 MEOX2 MEST MET METTL27 MGAM MICALL2 MIOS MKRN1 MLXIPL MMD2 MNX1 MOGAT3 MRPL32 MRPS17 MRPS24 MRPS33 MUC12 MUC17 MUC3A MYO1G NAMPT NAPEPLD NAT16 NCF1 NDUFA5 NDUFB2 NFE2L3 NIPSNAP2 NME8 NOD1 NOM1 NOS3 NPC1L1 NPSR1 NPTX2 NPY NRCAM NRF1 NSUN5 NT5C3A NUDCD3 NUDT1 NUP205 NUP42 OGDH OPN1SW OR2A1 OR2A12 OR2A14 OR2A2 OR2A25 OR2A42 OR2A5 OR2A7 OR2AE1 OR2F1 OR2F2 OR6B1 OR9A2 OR9A4 ORAI2 ORC5 PAPOLB PAX4 PAXIP1 PCLO PCOLCE PDGFA PDIA4 PDK4 PEG10 PEX1 PGAM2 PIK3CG PILRA PILRB PIP PKD1L1 PLEKHA8 PLXNA4 PMPCB PMS2 PNPLA8 POLD2 POLM POLR1F POLR2J POM121 POM121C POM121L12 POMZP3 PON1 PON2 PON3 POP7 POR POT1 POU6F2 PPIA PPP1R9A PRKAG2 PRKAR1B PRKAR2B PRKRIP1 PRSS1 PSMA2 PSMC2 PSPH PTCD1 PTN PTPN12 PTPRN2 PTPRZ1 PURB PUS7 RABGEF1 RAC1 RADIL RALA RAMP3 RAPGEF5 RARRES2 RASA4 RASA4B RBAK RELN RFC2 RHEB RINT1 RNF216 RP9 RPA3 SBDS SCIN SCRN1 SDK1 SEC61G SEMA3A SEMA3C SEMA3D SEMA3E SEPTIN7 SERPINE1 SFRP4 SH2B2 SHH SKAP2 SLC13A1 SLC13A4 SLC25A13 SLC26A3 SLC26A4 SLC26A5 SLC35B4 SLC37A3 SLC4A2 SMARCD3 SMO SMURF1 SND1 SNX10 SNX13 SNX8 SP4 SPMIP7 SRI SRPK2 SRRT SSBP1 STEAP2 STEAP4 STK17A STK31 STRIP2 STX1A SUN1 TAC1 TAF6 TAS2R16 TAS2R3 TAS2R38 TAS2R39 TAS2R4 TAS2R40 TAS2R5 TAS2R60 TAX1BP1 TBL2 TBX20 TBXAS1 TECPR1 TES TFR2 THAP5 TMED4 TMEM106B TMEM184A TNPO3 TNRC18 TOMM7 TPK1 TRA2A TRIM24 TRIM56 TRIP6 TRPV5 TRPV6 TRRAP TSC22D4 TSPAN13 TSPAN33 TTYH3 TWIST1 UBE2H UBE3C UFSP1 UPP1 VGF VIPR2 VKORC1L1 VPS41 VWC2 WASL WIPF3 WIPI2 WNT16 WNT2 XRCC2 YKT6 YWHAG ZC3HAV1 ZKSCAN1 ZKSCAN5 ZMIZ2 ZNF107 ZNF117 ZNF12 ZNF138 ZNF212 ZNF273 ZNF3 ZNF398 ZNF479 ZNF655 ZNF679 ZNF680 ZNF713 ZNF716 ZNF736 ZNF746 ZNF777 ZNF783 ZNF862 ZNF92 ZNHIT1 ZNRF2 ZP3 ZSCAN21 ZYX

Column: mmc7.xlsx-chr8_FPKM-Gene_Name
Caption: Supplementary Table. S1
Genes (378): ABRA ADAM2 ADAM9 ADAMDEC1 ADCY8 ADHFE1 ADRA1A ADRB3 AGO2 AGPAT5 ANGPT1 ANGPT2 ANK1 ARFGEF1 ARHGAP39 ARHGEF10 ASAH1 ASAP1 ASH2L ASPH ATAD2 ATP6V0D2 ATP6V1B2 ATP6V1C1 ATP6V1H AZIN1 BAG4 BLK BMP1 BNIP3L BOP1 C8orf44-SGK3 CA1 CA13 CA2 CA3 CALB1 CCAR2 CCN4 CCNE2 CDH17 CHD7 CHMP4C CHMP7 CHRAC1 CHRNA2 CHRNA6 CHRNB3 CLDN23 CLU CLVS1 CNGB3 CNOT7 COL14A1 COLEC10 COPS5 CPNE3 CPQ CPSF1 CRH CRISPLD1 CSGALNACT1 CTSB CYC1 CYP11B1 CYP11B2 CYP7A1 CYP7B1 DCAF13 DCSTAMP DDHD2 DECR1 DEFA3 DEFB1 DEFB4A DEPTOR DERL1 DGAT1 DKK4 DLC1 DMTN DNAAF11 DOCK5 DPY19L4 DPYS DPYSL2 DSCC1 DUSP26 DUSP4 E2F5 EBF2 EEF1D EIF3E EIF3H EIF4EBP1 ELOC ELP3 ENPP2 ENTPD4 ENY2 EPHX2 ERI1 ERLIN2 ESCO2 ESRP1 EXOSC4 EXT1 EYA1 FABP5 FBXO25 FBXO32 FDFT1 FGF17 FGF20 FGFR1 FNTA FOXH1 FZD3 FZD6 GATA4 GDAP1 GDF6 GEM GFRA2 GFUS GGH GINS4 GNRH1 GOLGA7 GOT1L1 GPAA1 GPIHBP1 GPT GRHL2 GSDMC GSDMD GSR GTF2E2 HAS2 HEY1 HGSNAT HMBOX1 HNF4G HOOK3 HR HSF1 IDO1 IDO2 IKBKB IL7 IMPA1 INTS10 INTS8 INTS9 JPH1 KAT6A KCNB2 KCNK9 KCNQ3 KCNS2 KCNU1 KCNV1 KHDRBS3 KIF13B KIFC2 KLF10 LACTB2 LONRF1 LOXL2 LPL LRP12 LSM1 LY96 LYN LYPLA1 MAF1 MAFA MAK16 MAPK15 MATN2 MBOAT4 MCM4 MCPH1 MED30 MMP16 MRPL13 MRPL15 MRPS28 MSC MSR1 MSRA MTDH MTMR7 MTSS1 MYBL1 MYC NAT1 NAT2 NBN NCALD NCOA2 NDRG1 NDUFAF6 NDUFB9 NEFM NEIL2 NKX2-6 NKX3-1 NPBWR1 NPM2 NRBP2 NRG1 NSD3 NSMAF NSMCE2 NTAQ1 NUDT18 OC90 OPLAH OPRK1 OR4F21 OSGIN2 OSR2 OXR1 PABPC1 PAG1 PARP10 PBK PCM1 PDGFRL PDP1 PENK PEX2 PINX1 PIP4P2 PIWIL2 PKHD1L1 PKIA PLAG1 PLAT PLEC PLEKHA2 PLPBP PNOC POFUT3 POLB POLR2K POLR3D POMK POP1 PPP1R42 PPP2CB PPP2R2A PRDM14 PRKDC PTDSS1 PTK2 PTK2B PTP4A3 PXDNL PYCR3 RAB11FIP1 RAB2A RAD21 RB1CC1 RBPMS RDH10 RECQL4 REEP4 RGS20 RIMS2 RIPK2 RNF139 RNF19A RP1 RPL30 RPL7 RPL8 RPS20 RRM2B RRS1 RSPO2 RUNX1T1 SACK1H SCARA3 SCARA5 SCRIB SDC2 SDCBP SDR16C5 SFRP1 SFTPC SGK3 SH2D4A SHARPIN SLC18A1 SLC20A2 SLC25A32 SLC26A7 SLC30A8 SLC39A14 SLC39A4 SLC52A2 SLC7A13 SLC7A2 SLCO5A1 SLURP1 SNAI2 SNTB1 SNTG1 SNX16 SNX31 SORBS3 SOX17 SOX7 SPIDR SQLE ST3GAL1 STAR STK3 STMN2 STMN4 SULF1 TACC1 TAF2 TATDN1 TCIM TDRP TERF1 TG TGS1 THAP1 TIGD5 TMEM67 TMEM70 TNFRSF10A TNFRSF10B TNFRSF10C TNFRSF10D TNFRSF11B TNKS TONSL TOP1MT TP53INP1 TPD52 TRAM1 TRIB1 TRIM35 TRIM55 TRMT9B TRPA1 TRPS1 TSNARE1 TUSC3 UBE2V2 UBE2W UBR5 UBXN2B UQCRB USP17L2 UTP23 VCPIP1 VDAC3 VIRMA VPS28 VPS37A WRN WWP1 XPO7 YWHAZ ZC3H3 ZDHHC2 ZFPM2 ZHX1 ZHX2 ZNF16 ZNF395 ZNF703

Column: mmc7.xlsx-chr9_FPKM-Gene_Name
Caption: Supplementary Table. S1
Genes (444): ABCA1 ABCA2 ABL1 ACER2 ACO1 ADAMTS13 AGPAT2 AGTPBP1 AK1 AK3 AK8 AKNA ALAD ALDH1A1 ALDH1B1 ALDOB ALG2 AMBP ANAPC2 ANGPTL2 ANP32B ANXA1 AOPEP APBA1 APTX AQP3 AQP7 ARPC5L ASPN ASS1 ATP6V1G1 AUH B4GALT1 BAAT BAG1 BARHL1 BARX1 BBLN BICD2 BRINP1 C5 C9orf72 CA9 CACFD1 CACNA1B CAMSAP1 CARD9 CCL19 CCL21 CD72 CDC14B CDC26 CDC37L1 CDK5RAP2 CDK9 CDKN2A CDKN2B CEL CENPP CER1 CHMP5 CKS2 CLIC3 CLTA CNTFR CNTLN CNTRL COL15A1 COL5A1 CORO2A CRAT CRB2 CREB3 CTNNAL1 CTSL CTSV DAB2IP DAPK1 DBH DCTN3 DDX31 DENND1A DENND4C DMRT1 DMRT2 DMRT3 DMRTA1 DNAI1 DNAJA1 DNAJB5 DNLZ DNM1 DOLK DOLPP1 DPM2 ECM2 ECPAS EDF1 EHMT1 ELAVL2 ELP1 ENG ENTR1 ENTREP1 EPB41L4B ERP44 EXOSC2 EXOSC3 FANCC FANCG FBP1 FBP2 FBXO10 FBXW5 FCN1 FCN2 FGD3 FKBP15 FNBP1 FOXE1 FPGS FRMD3 FRRS1L FSD1L FUBP3 FUT7 FXN GABBR2 GADD45G GALNT12 GALT GAPVD1 GAS1 GBA2 GCNT1 GDA GFI1B GLDC GLE1 GLIPR2 GNA14 GNAQ GNE GNG10 GOLGA2 GRHPR GRIN1 GRIN3A GSN GTF3C4 GTF3C5 HAUS6 HEMGN HNRNPK HSD17B3 HSDL2 HSPA5 IARS1 IFNA1 IFNA10 IFNA13 IFNA14 IFNA16 IFNA17 IFNA2 IFNA21 IFNA4 IFNA5 IFNA6 IFNA7 IFNA8 IFNB1 IFNE IFNK IFNW1 IFT74 IL11RA IL33 INIP INPP5E INSL4 INSL6 IPPK ISCA1 JAK2 KANK1 KDM4C KIF12 KIF24 KIF27 KLF4 KLF9 KLHL9 LAMC3 LCN1 LCN12 LCN2 LHX6 LMX1B LPAR1 LRRC19 LRRC8A LRSAM1 MAN1B1 MAPKAP1 MED27 MELK MRPL41 MRPS2 MRRF MSMP MTAP MUSK MVB12B NACC2 NAIF1 NANS NCBP1 NCS1 NDOR1 NDUFA8 NDUFB6 NEK6 NELFB NFIB NFX1 NIBAN2 NOL6 NOL8 NOTCH1 NOXA1 NPR2 NR4A3 NR5A1 NR6A1 NSMF NTMT1 NTNG2 NTRK2 NUDT2 NUP188 NUP214 OBP2A OBP2B ODF2 OGN OR13C2 OR13C3 OR13C4 OR13C5 OR13C8 OR13C9 OR13D1 OR13J1 OR1B1 OR1J1 OR1J2 OR1J4 OR1K1 OR1L1 OR1L3 OR1L4 OR1L6 OR1L8 OR1N1 OR1N2 OR1Q1 OR2K2 OR2S2 OR5C1 OSTF1 PAPPA PAXX PCSK5 PDCD1LG2 PDCL PHF19 PHF2 PHPT1 PIGO PIP5K1B PKN3 PMPCA PNPLA7 POLE3 POLR1E POMT1 PPP1R26 PPP6C PRDM12 PRKACG PRPF4 PRSS3 PSAT1 PSIP1 PSMB7 PSMD5 PTAR1 PTCH1 PTGDS PTGES PTGS1 PTPDC1 PTPN3 PTPRD PTRH1 QNG1 QRFP QSOX2 RAB14 RABGAP1 RAD23B RALGDS RALGPS1 RANBP6 RAPGEF1 RC3H2 RCL1 RECK REXO4 RFK RFX3 RGP1 RGS3 RIGI RMI1 RNF20 RNF208 RNF38 ROR2 RORB RPL12 RPL35 RPL7A RPS6 RRAGA RUSC2 RXRA S1PR3 SARDH SCAI SEC61B SECISBP2 SEMA4D SET SETX SH3GL2 SHB SHC3 SIGMAR1 SIT1 SLC1A1 SLC24A2 SLC25A25 SLC27A4 SLC28A3 SLC2A6 SLC2A8 SLC31A1 SLC34A3 SLC35D2 SLC44A1 SMARCA2 SMC2 SMC5 SNAPC4 SNX30 SOHLH1 SPAG8 SPIN1 SPTAN1 SPTLC1 SSNA1 ST6GALNAC4 ST6GALNAC6 STOM STOML2 STX17 STXBP1 SURF1 SURF2 SURF6 SWI5 SYK TAF1L TBC1D13 TBC1D2 TDRD7 TEK TEX10 TGFBR1 TJP2 TLE1 TLE4 TLN1 TLR4 TMEM203 TMEM245 TMEM250 TMEM8B TMOD1 TNC TNFSF15 TNFSF8 TOMM5 TOPORS TOR1A TOR1B TPM2 TPRN TRAF1 TRAF2 TRIM32 TRPM3 TRPM6 TSC1 TSTD2 TTF1 TUBB4B TXN TXNDC8 TYRP1 UAP1L1 UBAP1 UBE2R2 UBQLN1 UCK1 UGCG UHRF2 UNC13B URM1 USP20 VAV2 VCP VLDLR WDR5 WNK2 XPA ZBTB26 ZDHHC12 ZDHHC21 ZER1 ZFAND5 ZNF367

Column: mmc7.xlsx-chr10_FPKM-Gene_Name
Caption: Supplementary Table. S1
Genes (425): A1CF ABCC2 ABI1 ABRAXAS2 ACADSB ACBD5 ACSL5 ACTA2 ADAM12 ADAM8 ADD3 ADIRF ADK ADO ADRA2A ADRB1 AFAP1L2 AIFM2 AKR1C1 AKR1C3 AKR1C4 ALDH18A1 ALOX5 ANK3 ANKRD1 ANKRD2 ANKRD30A ANXA11 ANXA7 ANXA8 AP3M1 ARHGAP12 ARHGAP19 ARHGAP21 ARHGAP22 ARID5B ARL3 AS3MT ATAD1 ATE1 ATP5F1C BAG3 BAMBI BBIP1 BCCIP BLNK BLOC1S2 BMI1 BMPR1A BMS1 BNIP3 BTAF1 BTRC BUB3 C10orf90 CACNB2 CACUL1 CALHM1 CALHM2 CALHM3 CALY CAMK2G CASP7 CCAR1 CCDC6 CCNY CDH23 CDK1 CEP55 CH25H CHAT CHCHD1 CHST15 CHST3 CHUK COL13A1 COL17A1 COX15 CPEB3 CREM CSGALNACT2 CSTF2T CTBP2 CTNNA3 CUBN CUEDC2 CUL2 CUTC CWF19L1 CXCL12 CYP17A1 CYP26A1 CYP26C1 CYP2C18 CYP2C19 CYP2C8 CYP2C9 CYP2E1 DCLRE1A DCLRE1C DDX21 DDX50 DHTKD1 DHX32 DIP2C DKK1 DLG5 DMBT1 DNA2 DNAJC1 DNAJC9 DNTT DOCK1 DPYSL4 DUSP5 DYDC1 DYDC2 EBF3 ECD ECHS1 EGR2 EIF3A EIF4EBP2 ELOVL3 ENO4 ENTPD1 EPC1 ERCC6 ERLIN1 EXOSC1 FAM170B FAM53B FAS FBH1 FBXL15 FBXW4 FFAR4 FGF8 FGFBP3 FGFR2 FRAT2 FRMPD2 FUOM FXYD4 FZD8 GAD2 GATA3 GBF1 GDF10 GDF2 GDI2 GFRA1 GHITM GLRX3 GLUD1 GOLGA7B GOT1 GPAM GRK5 GSTO1 GSTO2 GTPBP4 HABP2 HECTD2 HERC4 HHEX HIF1AN HK1 HKDC1 HNRNPF HNRNPH3 HOGA1 HPS1 HPS6 HPSE2 HSPA12A HSPA14 HTR7 HTRA1 IDE IDI2 IFIT1 IFIT2 IFIT3 IFIT5 IL15RA IL2RA INA INPP5A INPP5F IPMK ITGB1 JMJD1C KAT6B KCNIP2 KCNK18 KCNMA1 KIAA1217 KIF11 KIF20B KIF5B KIN KLF6 KNDC1 LARP4B LDB1 LGI1 LHPP LIPF LIPK LIPM LIPN LRIT1 LRRTM3 LYZL1 LYZL2 MACROH2A2 MAP3K8 MAPK8 MASTL MAT1A MBL2 MCM10 MCMBP MCU MGMT MICU1 MINPP1 MKI67 MLLT10 MMRN2 MMS19 MPP7 MRC1 MRPL43 MRPS16 MSMB MSRB2 MTG1 MTPAP MXI1 MYO3A MYOF MYOZ1 MYPN NANOS1 NCOA4 NDST2 NDUFB8 NEBL NET1 NEUROG3 NFKB2 NKX2-3 NKX6-2 NMT2 NODAL NOLC1 NPFFR1 NPY4R NRAP NRBF2 NRG3 NRP1 NSUN6 NT5C2 NUDT13 NUDT5 OAT OGA OGDHL OPN4 OPTN OR13A1 PANK1 PAOX PAPSS2 PARD3 PARG PAX2 PBLD PCBD1 PCGF6 PDCD11 PDCD4 PDLIM1 PDSS1 PFKFB3 PFKP PGAM1 PHYH PI4K2A PIK3AP1 PIP4K2A PITRM1 PKD2L1 PLAU PLCE1 PLEKHA1 PNLIP POFUT4 POLL POLR3A PPA1 PPIF PPP1R3C PPP2R2D PPP3CB PPRC1 PRDX3 PRF1 PRKCQ PRKG1 PRLHR PRPF18 PRXL2A PSAP PTCHD3 PTEN PTER PTF1A PTPRE RAB11FIP2 RAB18 RASGEF1A RBM20 RBP3 RBP4 RET RGS10 RPP30 RPS24 RSU1 SAMD8 SCD SEC23IP SEC24C SEC61A2 SEMA4G SFMBT2 SFR1 SFRP5 SFTPA1 SFTPD SGMS1 SGPL1 SH3PXD2A SHOC2 SIRT1 SLC16A12 SLC16A9 SLC18A2 SLC18A3 SLC25A16 SLC35G1 SLC39A12 SLIT1 SLK SMC3 SMNDC1 SORBS1 SORCS1 SORCS3 SPOCK2 SRGN ST8SIA6 STAM STK32C STN1 STOX1 SUFU SUPV3L1 SUV39H2 SVIL SYCE1 SYNPO2L SYT15 TACC2 TACR2 TAF3 TAF5 TBC1D12 TCF7L2 TET1 TFAM THNSL1 TIAL1 TIMM23 TIMM23B TLL2 TNKS2 TRDMT1 TRIM8 TSPAN14 TSPAN15 TUBB8 TUBGCP2 TYSND1 UBE2D1 UCN3 UPF2 UROS USP6NL UTF1 VCL VDAC2 VIM VPS26A VTI1A VWA2 WAC WASHC2C WNT8B XPNPEP1 YME1L1 ZDHHC16 ZDHHC6 ZEB1 ZFYVE27 ZMYND11 ZNF22 ZNF33A ZNF37A ZRANB1 ZWINT

Column: mmc7.xlsx-chr11_FPKM-Gene_Name
Caption: Supplementary Table. S1
Genes (819): AASDHPPT ABCC8 ABCG4 ABTB2 ACAD8 ACAT1 ACER3 ACY3 ADAMTS8 ADM AGBL2 AHNAK AIP ALDH3B1 ALDH3B2 ALG8 ALG9 ALKBH3 ALKBH8 ALX4 AMBRA1 AMOTL1 AMPD3 ANO1 ANO3 ANO5 ANO9 AP2A2 AP5B1 APBB1 API5 APIP APLNR APLP2 APOA1 APOA4 APOA5 APOC3 AQP11 ARAP1 ARCN1 ARFIP2 ARHGAP1 ARHGAP20 ARHGAP32 ARHGEF12 ARHGEF17 ARL2 ARRB1 ASCL2 ASCL3 ASRGL1 ATG13 ATL3 ATM ATP5MG B3GAT1 B3GAT3 B3GNT6 BACE1 BAD BANF1 BARX2 BATF2 BBOX1 BBS1 BCL9L BCO2 BDNF BEST1 BET1L BIRC2 BIRC3 BMAL1 BRMS1 BRSK2 BSCL2 BUD13 C11orf58 C2CD2L C2CD3 CABP4 CADM1 CALCA CALCB CAPN1 CAPRIN1 CARNS1 CARS1 CASP1 CASP5 CAT CATSPER1 CAVIN3 CBL CCDC85B CCDC86 CCKBR CCND1 CCS CD151 CD248 CD3D CD3E CD3G CD44 CD5 CD59 CD6 CD81 CD82 CDC42BPG CDC42EP2 CDCA5 CDHR5 CDKN1C CDON CELF1 CEP164 CEP57 CFAP68 CFL1 CHEK1 CHID1 CHKA CHORDC1 CHRM1 CHRNA10 CHST1 CKAP5 CLCF1 CLNS1A CLP1 CLPB CNGA4 CNIH2 CNOT12 CNTF COPB1 CORO1B CPSF7 CPT1A CREB3L1 CREBZF CRTAM CRY2 CRYAB CSRP3 CST6 CSTF3 CTNND1 CTR9 CTSC CTSD CTSF CTSW CTTN CUL5 CWC15 CXCR5 CYB561A3 CYB5R2 CYP2R1 DAGLA DCPS DCUN1D5 DDB1 DDX25 DDX6 DEAF1 DENND5A DEPDC7 DGAT2 DGKZ DHCR7 DIXDC1 DLAT DLG2 DNAJC4 DPAGT1 DPF2 DPP3 DRD2 DRD4 DSCAML1 DTX4 DYNC2H1 EED EEF1G EHBP1L1 EHD1 EHF EIF3F EIF3M EIF4G2 ELF5 ELMOD1 ELP4 EML3 EPS8L2 ESRRA ETS1 EXPH5 EXT2 F2 FADD FADS1 FADS2 FADS3 FAM111A FAM76B FAM89B FANCF FAR1 FAU FBXO3 FCHSD2 FDX1 FDXACB1 FEN1 FERMT3 FEZ1 FGF19 FGF3 FGF4 FHIP1B FIBP FKBP2 FLI1 FLRT1 FOLH1 FOLR1 FOLR2 FOSL1 FSHB FTH1 FUT4 FXYD2 FXYD6 FYRD1 FZD4 GAB2 GAL GAL3ST3 GANAB GATD1 GLYAT GNG3 GPR152 GPR83 GRIA4 GRIK4 GRM5 GSTP1 GTF2H1 H2AX HBB HBD HINFP HIPK3 HMBS HNRNPUL2 HPX HRAS HSD17B12 HSPA8 HSPB2 HTATIP2 HTR3A HTR3B HYOU1 IFITM1 IFT46 IGF2 IGHMBP2 IL18 IL18BP ILK IMMP1L INCENP INPPL1 INS INTS4 INTS5 IPO7 IRF7 JAM3 KAT5 KBTBD4 KCNA4 KCNC1 KCNE3 KCNJ1 KCNJ11 KCNJ5 KCNK4 KCNK7 KCNQ1 KDM2A KDM4D KIF18A KIRREL3 KLC2 KMT2A LAMTOR1 LDHA LDHC LGR4 LIN7C LIPT2 LMO1 LMO2 LPXN LRFN4 LRP4 LRP5 LRRC4C LRTOMT LSP1 LTBP3 LTO1 LYVE1 MACROD1 MADD MAML2 MAP3K11 MAP6 MAPK8IP1 MARK2 MDK ME3 MED17 MED19 MEN1 MFRP MICAL2 MMP1 MMP10 MMP13 MMP20 MMP3 MMP7 MMP8 MOGAT2 MRE11 MRGPRE MRGPRX2 MRPL11 MRPL16 MRPL17 MRPL21 MRPL23 MRPL48 MRPL49 MS4A1 MTA2 MTMR2 MTNR1B MUC2 MUC5AC MUC5B MUC6 MUS81 MYBPC3 MYO7A MYOD1 NAALAD2 NADSYN1 NARS2 NAT10 NCAM1 NCAPD3 NDUFC2 NDUFS3 NDUFS8 NDUFV1 NELL1 NEU3 NFRKB NHERF4 NNMT NOX4 NPAT NR1H3 NUMA1 NUP160 NUP98 NXF1 NXPE4 OMP OR10A2 OR10A3 OR10A4 OR10A5 OR10A6 OR10AG1 OR10D3 OR10G4 OR10G6 OR10G7 OR10G8 OR10G9 OR10Q1 OR10S1 OR10V1 OR10W1 OR1S1 OR1S2 OR2AG1 OR2AG2 OR2AT4 OR2D2 OR2D3 OR4A15 OR4A16 OR4A47 OR4A5 OR4B1 OR4C11 OR4C12 OR4C13 OR4C15 OR4C16 OR4C3 OR4C46 OR4C5 OR4C6 OR4D10 OR4D11 OR4D5 OR4D6 OR4D9 OR4P4 OR4S1 OR4S2 OR4X1 OR4X2 OR51A2 OR51A4 OR51A7 OR51B2 OR51B4 OR51B5 OR51B6 OR51D1 OR51E1 OR51E2 OR51F1 OR51F2 OR51G1 OR51G2 OR51I1 OR51I2 OR51L1 OR51M1 OR51Q1 OR51S1 OR51T1 OR51V1 OR52A1 OR52A5 OR52B2 OR52B4 OR52B6 OR52D1 OR52E2 OR52E4 OR52E6 OR52E8 OR52H1 OR52I1 OR52I2 OR52J3 OR52K1 OR52K2 OR52L1 OR52M1 OR52N1 OR52N2 OR52N4 OR52N5 OR52R1 OR52W1 OR56A3 OR56B4 OR5A1 OR5A2 OR5AK2 OR5AN1 OR5AP2 OR5AR1 OR5AS1 OR5B12 OR5B17 OR5B2 OR5B21 OR5B3 OR5D13 OR5D14 OR5D16 OR5D18 OR5F1 OR5I1 OR5J2 OR5L1 OR5L2 OR5M1 OR5M10 OR5M11 OR5M3 OR5M8 OR5M9 OR5P2 OR5P3 OR5T2 OR5T3 OR5W2 OR6A2 OR6Q1 OR6T1 OR8A1 OR8B12 OR8B2 OR8B3 OR8B4 OR8B8 OR8D1 OR8D2 OR8D4 OR8G5 OR8H1 OR8H2 OR8H3 OR8J1 OR8J3 OR8K1 OR8K3 OR8K5 OR8U1 OR8U3 OR9G1 OR9G4 OR9I1 OR9Q1 OR9Q2 OSBP OSBPL5 OTUB1 P2RX3 P2RY2 P2RY6 PACS1 PACSIN3 PAFAH1B2 PAK1 PANX1 PANX3 PARVA PATL1 PAX6 PC PCF11 PCSK7 PDE2A PDE3B PDGFD PDHX PEX16 PGA3 PGA4 PGA5 PGAP2 PGR PHF21A PHOX2A PICALM PIH1D2 PIK3C2A PITPNM1 PIWIL4 PKP3 PLAAT3 PLCB3 PLEKHA7 PLEKHB1 PNPLA2 POGLUT3 POLA2 POLD3 POLD4 POLR2G POLR2L POU2F3 PPFIA1 PPME1 PPP1CA PPP2R1B PPP6R3 PRCP PRDX5 PRMT3 PRPF19 PRR5L PRRG4 PSMA1 PSMC3 PSMD13 PTDSS2 PTGDR2 PTH PTPMT1 PTPN5 PTPRJ PTS PYGM RAB1B RAB30 RAB38 RAB39A RAB6A RAD9A RAG1 RAG2 RASGRP2 RBM14 RBM4 RBM7 RCE1 RCOR2 RDX RELA RELT REXO2 RHOD RHOG RIC3 RIC8A RNASEH2C RNF121 RNF169 RNF26 RNH1 ROBO4 RPL27A RPLP2 RPS13 RPS25 RPS3 RPS6KA4 RPS6KB2 RPUSD4 RRAS2 RRM1 RRP8 RSF1 RTN3 RTN4RL2 SAA1 SAA2 SAA4 SART1 SBF2 SC5D SCGB1A1 SCGB2A1 SCGB2A2 SCN2B SCN3B SCN4B SCT SCYL1 SDHAF2 SDHD SERGEF SERPING1 SERPINH1 SF1 SF3B2 SHANK2 SIAE SIGIRR SIK2 SIK3 SIPA1 SIRT3 SLC15A3 SLC17A6 SLC1A2 SLC22A10 SLC22A11 SLC22A12 SLC22A24 SLC22A25 SLC22A6 SLC22A8 SLC22A9 SLC25A22 SLC29A2 SLC35F2 SLC37A2 SLC37A4 SLC39A13 SLC3A2 SLC43A1 SLC43A3 SLC67A1 SLC6A5 SLCO2B1 SLN SMCO4 SMPD1 SNX15 SNX32 SORL1 SOX6 SPA17 SPCS2 SPI1 SPTBN2 SPTY2D1 SSH3 SSRP1 ST14 ST3GAL4 STARD10 STIM1 STIP1 STT3A STX3 STX5 SVIP SYT12 SYT13 SYT7 SYT8 SYT9 SYTL2 SYVN1 TAF10 TAF6L TALDO1 TBC1D10C TCIRG1 TEAD1 TENM4 TH THY1 TIMM10 TIMM8B TIRAP TM7SF2 TMEM109 TMEM123 TMEM126A TMEM126B TMEM132A TMPRSS4 TMPRSS5 TMX2 TNNI2 TNNT3 TOLLIP TP53AIP1 TPBGL TPCN2 TPP1 TRAF6 TRAPPC4 TREH TRIM21 TRIM22 TRIM29 TRIM3 TRIM34 TRIM5 TRIM6 TRIM68 TRMT112 TRPC6 TRPM5 TSG101 TSPAN32 TSPAN4 TTC17 TTC9C TUB TUT1 TYR UBE2L6 UBXN1 UCP2 UCP3 UEVLD UNC93B1 USH1C USP2 USP28 USP47 UVRAG VEGFB VPS11 VPS26B VPS37C VPS51 WDR74 WEE1 WNT11 WT1 XRRA1 YAP1 ZBTB16 ZC3H12C ZDHHC13 ZDHHC5 ZFPL1 ZNF143 ZNF195 ZNF202 ZW10

Column: mmc7.xlsx-chr12_FPKM-Gene_Name
Caption: Supplementary Table. S1
Genes (653): A2M A2ML1 AAAS AACS ABCB9 ABCC9 ABCD2 ABTB3 ACACB ACAD10 ACADS ACRBP ACVR1B ACVRL1 ADCY6 ADIPOR2 AICDA AKAP3 ALDH1L2 ALDH2 ALKBH2 ALX1 AMDHD1 ANAPC5 ANAPC7 ANKLE2 ANO2 ANO4 ANO6 ANP32D APAF1 APOBEC1 APOF APPL2 AQP2 AQP5 AQP6 ARF3 ARHGAP9 ARHGDIB ARID2 ARL1 ARPC3 ART4 ASCL1 ASCL4 ASIC1 ATF1 ATF7 ATF7IP ATN1 ATP2A2 ATP2B1 ATP5F1B ATP5MC2 ATP6V0A2 ATXN2 AVIL AVPR1A B3GNT4 BAZ2A BCAT1 BCDIN3D BCL2L14 BCL7A BEST3 BICD1 BIN2 BLOC1S1 BMAL2 BRAP BTG1 C1R C1S C2CD5 C3AR1 CABP1 CACNA1C CACNA2D4 CACNB3 CALCOCO1 CAMKK2 CAND1 CAPRIN2 CBX5 CCDC59 CCDC62 CCND2 CCNT1 CCT2 CD163 CD27 CD4 CD63 CD9 CDCA3 CDK2 CDK2AP1 CDK4 CDKN1B CEP290 CERS5 CHD4 CHFR CHPT1 CHST11 CIT CKAP4 CLEC1A CLEC1B CLEC2D CLEC4A CLEC6A CLEC7A CLIP1 CMKLR1 CNOT2 CNPY2 COL2A1 COQ5 CORO1C CPM CPNE8 CPSF6 CRADD CRY1 CS CSRNP2 CSRP2 CTDSP2 CUX2 CYP27B1 DAO DCN DCP1B DCTN2 DDIT3 DDN DDX11 DDX23 DDX47 DDX51 DDX54 DDX55 DENND5B DENR DERA DGKA DHX37 DIABLO DIP2B DNM1L DPPA3 DPY19L2 DTX1 DUSP16 DUSP6 DYNLL1 DYRK2 E2F7 EEA1 EIF2B1 EIF4B ELK3 EMG1 EMP1 ENDOU ENO2 EPS8 EPYC ERBB3 ERC1 ERGIC2 ERP27 ERP29 ESPL1 ETNK1 ETV6 FAR2 FBXL14 FBXO21 FBXW8 FGD4 FGD6 FGF23 FGF6 FKBP11 FKBP4 FMNL3 FOXJ2 FOXM1 FOXN4 FRS2 FZD10 GABARAPL1 GALNT4 GALNT6 GALNT8 GALNT9 GAPDH GAS2L3 GATC GDF11 GDF3 GIT2 GLI1 GLS2 GLT8D2 GLTP GNB3 GNPTAB GNS GOLGA3 GOLT1B GPD1 GPR84 GPRC5A GRIN2B GRIP1 GTF2H3 GUCY2C GXYLT1 GYS2 H2AJ H3-5 H4C16 HAL HCAR2 HCFC2 HDAC7 HEBP1 HECTD4 HELB HIP1R HMGA2 HNF1A HNRNPA1 HOXC11 HOXC6 HPD HRK HSD17B6 HSP90B1 HSPB8 HVCN1 IAPP IFNG IFT81 IGF1 IGFBP6 IKBIP IKZF4 IL22 IL26 ING4 INHBC INHBE IPO8 IRAK3 IRAK4 ISCU ITGA5 ITGA7 ITGB7 ITPR2 KANSL2 KCNA1 KCNA5 KCNA6 KCNC2 KCNH3 KCNJ8 KCNMB4 KCTD10 KDM2B KDM5A KERA KIF21A KIF5A KITLG KLHL42 KLRB1 KLRC1 KLRC2 KLRC4-KLRK1 KLRD1 KLRF1 KLRK1 KMT2D KNTC1 KRAS KRR1 KRT1 KRT18 KRT2 KRT3 KRT4 KRT5 KRT6A KRT6B KRT6C KRT71 KRT72 KRT73 KRT74 KRT77 KRT82 KRT83 KRT84 LACRT LALBA LARP4 LDHB LEMD3 LGR5 LIMA1 LIN7A LLPH LPAR5 LPCAT3 LRP1 LRP6 LRRC23 LRRK2 LTA4H LTBR LUM LYZ M6PR MAGOHB MAP1LC3B2 MAP3K12 MAPKAPK5 MCRS1 MDM2 MED21 METAP2 METTL1 MFAP5 MGAT4C MGP MGST1 MIP MLEC MLXIP MMAB MMP17 MMP19 MRPL42 MRPL51 MRPS35 MSRB3 MTRFR MVK MYBPC1 MYF5 MYF6 MYG1 MYL2 MYL6 MYL6B NAA25 NAB2 NABP2 NANOG NANOGNB NAP1L1 NCAPD2 NCKAP1L NCKAP5L NCOR2 NDUFA12 NDUFA9 NFE2 NFYB NOC4L NOP2 NOS1 NPFF NR1H4 NR2C1 NR4A1 NTF3 NTS NUAK1 NUDT4 NUP107 NUP37 NXPH4 OAS1 OAS2 OAS3 OASL OR10A7 OR10AD1 OR10P1 OR6C2 OR6C3 OR8S1 OR9K2 ORAI1 OS9 OSBPL8 P2RX2 P2RX4 P2RX7 PA2G4 PAH PAN2 PARPBP PAWR PCBP2 PDE1B PDE3A PEBP1 PEX5 PFDN5 PFKM PGAM5 PHB2 PHETA1 PIK3C2G PIP4K2C PITPNM2 PIWIL1 PKP2 PLA2G1B PLBD1 PLCZ1 PLEKHA5 PLXNC1 PMEL POC1B POLE POLR3B POP5 PPFIA2 PPFIBP1 PPP1CC PPP1R12A PPP1R1A PPTC7 PRB2 PRB4 PRDM4 PRICKLE1 PRKAB1 PRKAG1 PRMT8 PRPF40B PSMD9 PTGES3 PTHLH PTPN11 PTPN6 PTPRB PTPRO PTPRR PUS1 PXMP2 PXN PZP RAB21 RAB35 RAB3IP RAB5B RACGAP1 RAD51AP1 RAD52 RAD9B RAN RAP1B RAPGEF3 RARG RASAL1 RASSF9 RBM19 RDH16 RDH5 RECQL REP15 RERG RFC5 RFX4 RHEBL1 RHNO1 RHOF RIC8B RND1 RNF10 RNF34 RNF41 RPH3A RPL41 RPL6 RPLP0 RPS26 SARNP SART3 SAXO6 SBNO1 SCAF11 SCARB1 SCN8A SCNN1A SDR9C7 SDS SDSL SELPLG SENP1 SETD1B SHMT2 SIRT4 SLC11A2 SLC15A4 SLC16A7 SLC17A8 SLC25A3 SLC2A13 SLC2A3 SLC38A1 SLC38A2 SLC38A4 SLC39A5 SLC41A2 SLC4A8 SLC5A8 SLC6A12 SLC6A13 SLC6A15 SLC8B1 SLCO1A2 SLCO1B1 SLCO1B3 SLCO1C1 SMAGP SMARCC2 SMARCD1 SMUG1 SNRNP35 SNRPF SOAT2 SOCS2 SP1 SP7 SPIC SPPL3 SPSB2 SRGAP1 SRRM4 SRSF9 SSH1 ST8SIA1 STAB2 STAT2 STAT6 STK38L STRAP STX2 STYK1 SUDS3 SUOX SYT1 SYT10 TAC3 TAOK3 TARBP2 TAS2R10 TAS2R13 TAS2R14 TAS2R20 TAS2R30 TAS2R31 TAS2R43 TAS2R46 TAS2R50 TAS2R7 TAS2R8 TAS2R9 TBC1D15 TBC1D30 TBK1 TBX3 TBX5 TCHP TDG TEAD4 TESC TFCP2 TIMELESS TM7SF3 TMBIM4 TMBIM6 TMED2 TMEM106C TMEM116 TMEM117 TMEM119 TMEM120B TMEM132B TMEM132C TMEM52B TMT1A TMT1B TMTC2 TNFRSF1A TPCN1 TPI1 TRHDE TRIAP1 TRPV4 TSFM TSPAN9 TUBA1A TUBA1B TUBA1C TULP3 TWF1 TXNRD1 UBC UBE2N UBE3B ULK1 UNC119B UNG USP15 USP30 USP44 USP5 UTP20 VAMP1 VDR VPS29 VPS33A VPS37B VWF WASHC3 WBP11 WNK1 WNT1 WNT10B WNT5B XPOT YAF2 YARS2 YBX3 YEATS4 ZCCHC8 ZCRB1 ZDHHC17 ZNF268 ZNF385A ZNF664

Column: mmc7.xlsx-chr13_FPKM-Gene_Name
Caption: Supplementary Table. S1
Genes (175): ABCC4 ADPRHL1 AKAP11 ALG5 ALOX5AP AMER2 ARHGEF7 ATP11A ATP12A ATP4B ATP7B ATP8A2 BIVM BORA BRCA2 CARS2 CDC16 CDK8 CDX2 CHAMP1 CLDN10 CLN5 COG3 COL4A1 COL4A2 CPAP CRYL1 CSNK1A1L CUL4A CYSLTR2 DACH1 DAOA DCLK1 DCT DCUN1D2 DGKH DIS3 DNAJC3 DOCK9 DZIP1 EDNRB EFNB2 ELF1 ERCC5 ESD EXOSC8 F10 F7 FARP1 FBXL3 FGF9 FLT1 FLT3 FOXO1 GAS6 GGACT GPC6 GPR18 GPR183 GRK1 GRTP1 GTF2F2 HMGB1 HSPH1 HTR2A IFT88 IL17D ING1 INTS6 IPO5 IRS2 ITM2B KATNAL1 KBTBD6 KBTBD7 KCNRG KL KLF12 KLF5 KLHL1 KPNA3 LAMP1 LATS2 LCP1 LIG4 LMO7 LSP1 MCF2L MED4 MICU2 MLNR MPHOSPH8 MRPS31 MTIF3 MTMR6 MYO16 MZT1 N4BP2L2 NAA16 NALCN NDFIP2 NEK3 NUDT15 NUFIP1 OLFM4 PABPC3 PAN3 PARP4 PCCA PDS5B PIBF1 POGLUT2 POLR1D POSTN POU4F1 PSPC1 RAP2A RASA3 RB1 RFC3 RGCC RNF6 RPL21 RXFP2 SACS SAP18 SCEL SETDB2 SIAH3 SKA3 SLC10A2 SLC15A1 SLC25A15 SLC25A30 SLC46A3 SLC7A1 SMAD9 SOHLH2 SOX1 SOX21 SPART SPATA13 SPRY2 STARD13 STK24 STOML3 SUCLA2 SUGT1 TBC1D4 TFDP1 TNFRSF19 TNFSF11 TNFSF13B TPP2 TPT1 TPTE2 TRIM13 TRPC4 TSC22D1 TUBGCP3 UBAC2 UCHL3 UGGT2 UPF3A URAD USP12 USPL1 VPS36 WBP4 WDFY2 XPO4 ZDHHC20 ZIC2 ZMYM2 ZMYM5

Column: mmc7.xlsx-chr14_FPKM-Gene_Name
Caption: Supplementary Table. S1
Genes (372): ABCD4 ABHD4 ACIN1 ACOT1 ACOT2 ACOT4 ACOT6 ACTN1 ADAM20 ADAM21 ADCY4 ADSS1 AJUBA AK7 AKAP5 AKAP6 AKT1 ALDH6A1 ALKBH1 AMN ANG APEX1 AREL1 ARF6 ARG2 ARHGAP5 ARID4A ASPG ATG14 ATL1 ATP5MJ ATP6V1D ATXN3 BAG5 BATF BAZ1A BCL11B BCL2L2 BDKRB2 BMP4 BRMS1L BTBD6 C14orf39 CALM1 CCDC88C CCNB1IP1 CCNK CDC42BPB CDH24 CDKN3 CEBPE CFL2 CHD8 CHMP4A CIDEB CKB CLBA1 CMA1 COCH COQ6 COX16 COX8C CPNE6 CPSF2 CRIP1 CTSG CYP46A1 DAAM1 DACT1 DAD1 DDHD1 DDX24 DEGS2 DGLUCY DHRS2 DHRS4 DICER1 DIO2 DIO3 DLGAP5 DLK1 DMAC2L DNAAF2 DPF3 DTD2 DYNC1H1 EFS EGLN3 EIF2B2 EIF2S1 EIF5 EML1 EML5 ENTPD5 ERG28 ERH ESR2 ESRRB EVL EXD2 EXOC3L4 EXOC5 FANCM FBLN5 FCF1 FERMT2 FITM1 FKBP3 FLRT2 FNTB FOS FOXA1 FOXG1 FOXN3 FRMD6 FUT8 GALC GCH1 GEMIN2 GMPR2 GNG2 GNPNAT1 GOLGA5 GPHN GPR65 GPX2 GSTZ1 GTF2A1 GZMB GZMH HAUS4 HECTD1 HHIPL1 HIF1A HNRNPC HOMEZ HSP90AA1 HSPA2 IFI27 IL25 IPO4 IRF2BPL IRF9 ITPK1 JAG2 KCNH5 KCNK10 KCNK13 KHNYN KIF26A KLC1 KLHL28 L2HGDH LGALS3 LGMN LTB4R LTB4R2 LTBP2 MAP3K9 MAP4K5 MARK3 MAX MBIP MED6 METTL17 METTL3 MGAT2 MIA2 MIDEAS MLH3 MMP14 MNAT1 MOAP1 MOK MRPL52 MTA1 MTHFD1 MYH6 MYH7 NAA30 NDRG2 NDUFB1 NEDD8 NEK9 NFATC4 NFKBIA NGDN NID2 NIN NKX2-1 NKX2-8 NOP9 NOVA1 NOXRED1 NPAS3 NPC2 NRDE2 NRXN3 NUBPL NUDT14 NUMB NYNRIN OR10G2 OR10G3 OR11G2 OR11H12 OR11H4 OR11H6 OR4E2 OR4K1 OR4K13 OR4K14 OR4K15 OR4K17 OR4K2 OR4K5 OR4L1 OR4M1 OR4N2 OR4N5 OR4Q3 OR5AU1 OTUB2 OTX2 OXA1L PABPN1 PACS2 PALS1 PAPOLA PARP2 PCK2 PELI2 PGF PIGH PIP4P1 PLD4 PNMA1 PNN PNP POLE2 POMT2 PPM1A PPP1R13B PPP2R3C PPP2R5C PPP4R4 PRKCH PRKD1 PRMT5 PRORP PROX2 PRPF39 PSEN1 PSMA3 PSMA6 PSMB11 PSMB5 PSMC1 PSMC6 PSME1 PSME2 PTGDR PTGR2 PYGL RAB15 RAB2B RABGGTA RAD51B RALGAPA1 RBM25 RCOR1 RDH11 RDH12 REC8 RGS6 RHOJ RIN3 RIPK3 RNASE2 RNASE3 RNASE4 RNASE6 RNASE7 RNF31 RPL10L RPS29 RPS6KA5 RPS6KL1 RTRAF SALL2 SAMD4A SAV1 SCFD1 SEC23A SEL1L SERPINA1 SERPINA3 SERPINA5 SETD3 SGPP1 SIPA1L1 SIVA1 SIX1 SLC10A1 SLC22A17 SLC24A4 SLC25A21 SLC38A6 SLC39A2 SLC7A7 SLC7A8 SLC8A3 SNAPC1 SNW1 SNX6 SOCS4 SOS2 SPATA7 SPTB SPTLC2 SPTSSA SRP54 SRSF5 SSTR1 STON2 STRN3 STXBP6 STYX SUPT16H SYNE2 SYNE3 SYNJ2BP SYT16 TC2N TDP1 TDRD9 TEP1 TGFB3 TGM1 THTPA TIMM9 TINF2 TMED10 TMEM121 TMX1 TNFAIP2 TOMM20L TRAF3 TRIM9 TRIP11 TRMT61A TSHR TSSK4 TTC7B TTC8 TTC9 TXNDC16 VCPKMT VIPAS39 VRK1 VTI1B WARS1 XRCC3 YLPM1 YY1 ZBTB1 ZBTB25 ZC3H14 ZFP36L1 ZFYVE1 ZFYVE26 ZNF219

Column: mmc7.xlsx-chr15_FPKM-Gene_Name
Caption: Supplementary Table. S1
Genes (347): ABHD2 ACAN ACSBG1 ACTC1 ADAM10 ADAMTS7 ADPGK AEN AKAP13 ALDH1A2 ALDH1A3 ANP32A ANPEP ANXA2 AP3B2 APH1B AQP9 AQR ARHGAP11A ARHGAP11B ARID3B ARIH1 ARNT2 ARPP19 ATP10A ATP8B4 AVEN B2M BAHD1 BBS4 BCL2A1 BCL2L10 BLM BLOC1S6 BMF BNIP2 BTBD1 BUB1B C15orf62 CA12 CAPN3 CATSPER2 CCNB2 CD276 CDAN1 CELF6 CEP152 CERS3 CHAC1 CHD2 CHP1 CHRM5 CHRNA3 CHRNA5 CHRNA7 CHRNB4 CHST14 CHSY1 CIAO2A CIB1 CIB2 CKMT1A CKMT1B CLK3 CLN6 CLPX COPS2 CORO2B COX5A CPEB1 CRABP1 CRTC3 CSK CSNK1G1 CSPG4 CTSH CYFIP1 CYP11A1 CYP19A1 CYP1A1 CYP1A2 DAPK2 DIS3L DISP2 DLL4 DNAAF4 DNAJA4 DPH6 DPP8 DUOX1 DUOX2 DUT EDC3 EHD4 EID1 EIF2AK4 EIF3J ELL3 ETFA EXD1 FAH FAN1 FANCI FBN1 FEM1B FES FGF7 FOXB1 FRMD5 FURIN GABPB1 GABRA5 GABRB3 GABRG3 GATM GCHFR GCNT3 GDPGP1 GLCE GNB5 GREM1 GTF2A2 HAPLN3 HAUS2 HCN4 HDC HDGFL3 HERC2 HEXA HMG20A HOMER2 HYKK IDH2 IGF1R IMP3 INO80 IQGAP1 IREB2 ISG20 ISL2 ITGA11 ITPKA IVD KIF23 KIF7 KNSTRN LCMT2 LCTL LDHAL6B LEO1 LINGO1 LIPC LMAN1L LPCAT4 LRRK1 LTK MAGEL2 MAN2A2 MAN2C1 MAP2K1 MAP2K5 MAPDA MAPK6 MCTP2 MEF2A MESD MESP1 MFAP1 MINDY2 MNS1 MORF4L1 MPI MRPL46 MRPS11 MTHFS MYEF2 MYO1E MYO5A MYO9A MYZAP NDUFAF1 NEDD4 NEIL1 NEO1 NGRN NIPA1 NMB NOP10 NOX5 NPAP1 NPTN NR2F2 NRG4 NTRK3 NUSAP1 OAZ2 OCA2 OIP5 ONECUT1 OR4F15 OR4F6 OR4M2 OR4N4 OTUD7A PAK6 PAQR5 PARP16 PATL2 PCLAF PCSK6 PDE8A PDIA3 PEAK1 PEX11A PIAS1 PIF1 PIGB PKM PLA2G4B PLA2G4D PLA2G4E PLA2G4F PLCB2 PLIN1 PML POLG PPCDC PPIB PPIP5K1 PRC1 PSMA4 PSTPIP1 PTPN9 PYGO1 RAB11A RAB27A RAB8B RAD51 RAMAC RASGRF1 RASGRP1 RBPMS2 RFX7 RGMA RHCG RHOV RMDN3 RNF111 RORA RPL4 RPLP1 RPP25 RPS17 RPS27L RPUSD2 RSL24D1 RTF1 RYR3 SCAMP2 SCAMP5 SCG3 SCG5 SECISBP2L SEMA4B SEMA6D SEMA7A SERF2 SH3GL3 SHC4 SIN3A SKIC8 SKOR1 SLC12A1 SLC12A6 SLC24A1 SLC24A5 SLC27A2 SLC28A1 SLC28A2 SLC30A4 SLC51B SLCO3A1 SLTM SMAD3 SMAD6 SNAP23 SNAPC5 SNRPA1 SNRPN SNUPN SNURF SNX1 SNX33 SORD SPG11 SPG21 SPPL2A SPRED1 SPTBN5 SQOR SRP14 ST8SIA2 STARD5 STARD9 STOML1 SYNM TARS3 TBC1D21 TBC1D2B TCF12 THBS1 TICRR TIPE3 TIPIN TJP1 TLE3 TLN2 TM6SF1 TMOD3 TP53BP1 TPM1 TRIM69 TRIP4 TRPM1 TRPM7 TSLIG3B TSPAN3 TTBK2 TUBGCP4 TUBGCP5 TYRO3 UACA UBAP1L UBE3A UBR1 ULK3 USP3 USP8 VPS18 VPS33B WDR76 WHAMM ZFAND6 ZFYVE19 ZNF106 ZNF710 ZWILCH
